Source: Rummagene, which extracts columns of genes from supplementary tables. Genes are given as human symbols even where the study used another organism, and not in the table's order.

Genes (7): GCG, ADCY8, GAPDH, ADRB2, CALCA, GNGT1, NPSR1
Column: bsr-41-bsr20204370.nxml--Gene
Caption: with SYBR-Green dye (Applied Biosystems, Foster City, CA, U.S.A.). All primers were shown in **Table 1**  The primer sequence of qRT-PCRADRB2ADCY8CALCAGCGGNGT1NPSR1GAPDH

Paper: PMC8182989
